Paper: PMC11398878
Gene lists read by software from the paper's tables and supplementary files (Rummagene). Names were converted to human gene symbols, whatever the organism studied; row order is not kept.

Column: fcae268_supplementary_data.pdf-3-Sample; fcae268_supplementary_data.pdf-3-Sample_1
Genes (19): FAU HTR1E PSMD1 RPS13 RPS15 RPS16 RPS17 RPS18 RPS19 RPS20 RPS21 RPS23 RPS24 RPS25 RPS26 RPS27 RPS28 RPS29 RPS5
